Paper: PMC11779942
Gene lists read by software from the paper's tables and supplementary files (Rummagene). Names were converted to human gene symbols, whatever the organism studied; row order is not kept.

Column: 41598_2025_Article_88013.nxml-Table_3-Protein
Genes (13): CCL11, CCL2, CCL25, CD8A, CST5, FGF19, GDNF, HGF, IL12B, KITLG, LIFR, TNF, VEGFA

Column: 41598_2025_88013_MOESM1_ESM.docx-0-Supplementary_Table_1_Results_OLINK_inflammation_panel_92_inflammatory_proteins_n_43
Genes (77): ADA, ARTN, AXIN1, CCL11, CCL13, CCL19, CCL2, CCL20, CCL23, CCL25, CCL28, CCL3, CCL4, CCL7, CCL8, CD244, CD274, CD40, CD5, CD6, CD8A, CDCP1, CSF1, CST5, CX3CL1, CXCL1, CXCL10, CXCL11, CXCL5, CXCL6, CXCL8, CXCL9, DNER, FGF19, GDNF, HGF, IFNG, IL10, IL10RA, IL10RB, IL12B, IL13, IL17A, IL17C, IL18, IL2, IL20RA, IL2RB, IL33, IL4, IL5, IL6, IL7, KITLG, LIF, LIFR, LTA, MMP10, NGF, NRTN, NTF3, OSM, S100A12, SIRT2, SLAMF1, STAMBP, SULT1A1, TGFA, TNF, TNFRSF11B, TNFRSF9, TNFSF10, TNFSF11, TNFSF12, TNFSF14, TSLP, VEGFA
